Gene lists read by software from the paper's tables and supplementary files (Rummagene). Names were converted to human gene symbols, whatever the organism studied; row order is not kept.

Genes (5): GREB1 CTNNB1 CITED2 NR4A3 GTF2A1
Column: medicina-60-00179.nxml-Table_6-Gene

Paper: PMC10820159
